Paper: PMC9900819 (part 1 of 2)
Source: Rummagene, which extracts columns of genes from supplementary tables. Genes are given as human symbols even where the study used another organism, and not in the table's order.

Column: media-1.xlsx-Table-2-symbol
Caption: sotorasib (AMG 510) or adagrasib (MRTX849) with a panel (n=179) of small molecule inhibitors (**Suppl. Table 1**)
Genes (866): ALOX5, SPRR3, FGB, GLI2, TET1, CELF4, MAB21L4, APOL4, SLC45A4, KCNC2, SLC8A1, NEDD9, GSDME, MMP7, SERPINB3, SPAG7, FMO5, ERRFI1, PDGFRL, C2orf81, B4GALT6, NMNAT3, LOXL2, PTGES, PDZD2, POLN, CCL15, SNCG, HSPG2, SMOX, CD24, ABCB8, NCMAP, PITPNC1, GABRA2, EREG, AZGP1, NEGR1, ROBO3, TMT1A, TICAM1, SUSD2, MAP10, GPR37L1, IGFBP4, ISG15, BCAT1, ITGA5, LXN, ENO2, FLRT3, CLCA2, SLC25A48, TACSTD2, IRAK2, RHOH, IL1A, PLPP1, ANKRD18B, SRCIN1, ALPK3, KCNJ12, MUCL3, SLC2A3, CDHR2, MCTP1, RWDD2A, SPRR1A, SPON2, HNF1A, C1R, AKR1B10, KRT6C, TLR3, ACE2, AMN1, SUSD3, ARHGAP24, WWTR1, NDNF, STOM, CALB2, ELAPOR1, TMEM213, IL1B, AGBL3, KISS1R, ZNF517, KRT4, GALNT12, PRRT1, ALS2CL, SMAD6, PLXND1, FLVCR2, P3H2, FSTL3, HOXC8, GLUL, CAMK1, SERPINE1, HIVEP3, COL8A1, VPS37D, FGFR1, FFAR2, TMC1, CLBA1, RINL, SLC17A9, CHST11, ADAM28, PPP1R3G, GPR141, SOX21, KCNE4, KLF2, FIBCD1, KLK13, TBCCD1, LIF, MYCN, DOCK4, MARCHF3, EPS8L1, VCAN, FRAS1, IGSF9, PLEKHG7, RAP2A, HLA-F, AGT, CYP3A5, AOC1, GPAT3, TEKT1, RBPMS, MYD88, SYTL2, TOX2, RETREG1, MAPT, DUSP8, AMN, PLPPR2, RAB11FIP1, DAPP1, CDC25C, CEP85L, PLK2, SYT12, CDC20B, RBP2, TAGLN, ZNF586, POFUT4, OPN3, BCAS1, ETV1, CCDC183, NUDT11, SLC2A14, APOL1, ZNF432, B2M, CYP2B6, ATP6V1B1, ANKRD65, ETV5, MAP1LC3A, VAMP5, FBXO39, GPR146, ACOX2, PLAAT4, PI3, TRPM5, FUT2, POU2F3, CST6, CFAP96, TMCC3, ATP6V1C2, TMEM79, CYP2D6, BCL3, BDKRB2, HEY1, KCNJ6, MEX3A, MTMR7, BMF, HIP1, FGD2, BPIFB1, KLK11, HOPX, DAPK1, PPFIA4, AIFM3, ADAM19, MGLL, PXDC1, NECTIN1, ZNF83, PCOLCE2, ATP2A3, AMBP, BHLHE40, ZNF91, LRRC73, MAF, ARSJ, IGF1, PRSS2, RNF39, LOX, HHLA2, PDZK1IP1, IL15RA, ABLIM2, STK33, GBP1, LBP, DNAJC17, PDE3A, OASL, AKR1C4, NRP1, SLITRK6, MTCL1, CFAP144, ZMYND15, UNC5D, MUC19, SYNPO, SELL, SMPD1, TP53INP2, ZBED2, DNAJC12, LRP4, STEAP4, MUC20, CLIC5, TMEM44, FOSL1, GLDN, HS6ST3, TP53INP1, ZNF227, PLA2G2F, KPNA7, LPIN2, PTPRR, RASSF10, SMIM5, APOD, NIBAN1, SLCO1C1, BCAN, CCN5, KCNK2, FYCO1, BAIAP3, CXCL17, C1orf116, DEPP1, ABCC6, ZNF235, PCDH7, SLC6A9, NLGN2, SAMD9L, RAMP1, CRCT1, RHOF, TPPP3, HNMT, FHOD1, SMARCD3, DUSP4, ID1, TNS2, C3orf80, HSPB8, SERPINF1, RASSF2, SLAMF7, OVGP1, ANXA3, NME8, RIMS3, SYTL4, ITGB2, ZNF497, CNBD1, NHS, ANKS4B, AOX1, ADGRF4, C1QTNF1, CA9, COL4A6, ADAMTS5, TAPBPL, CHST4, SPRR2A, TNF, SNCAIP, B3GNT7, MACC1, DRC3, NXN, TRIM29, RAET1L, DAPK3, STC2, PAEP, DEPDC1B, NPC1L1, PDK1, WFDC3, TINAG, PLEKHG1, TMC8, MRAS, CLSTN3, EGR1, MUCL1, SLC44A4, HAL, CAPN14, PAPPA, DUSP9, RASGRP3, CACNA1C, HSPB1, CEACAM5, IL17C, SPRED2, TMEM171, NPNT, TRIM46, TNFSF9, DOK4, NEURL1B, LTB, PGCKA1, AKNA, CCRL2, APOL6, PDE7B, ABCA1, NINJ1, CCDC134, DNAH2, ARMCX2, SCIN, DTNA, MAPK10, DIO2, F8, GXYLT2, CAPN5, GPER1, CCDC68, LCN2, CAMK1D, MAST1, STEAP2, PRSS12, PHEX, GSTM1, CGA, VMAC, PADI3, GREB1, GAMT, SIRPB1, SLC51A, ACSL3, MARCO, ERICH2, COL12A1, NRGN, MX1, ADH4, CALY, ITGA11, RAP1GAP, ATP8B3, FN1, PDE2A, C4BPB, TTC21A, STAMBPL1, ACSS1, HDAC7, SAA1, SLC24A3, SERPINE2, UGT2B28, UCP2, NT5E, KCNK6, IGFBP5, CSGALNACT2, LGALS9C, CLDN3, PFKFB4, NANOS1, COLQ, FAM184A, ITGA1, CDH17, CREB5, PRSS33, C3orf18, C10orf105, SAA2, SHC3, SCN8A, LRRC66, EPS8L3, FRY, MUC13, AMIGO2, LRIG1, HPDL, HMGB3, PEX12, TSPAN1, TRIM31, SCGB3A2, NXPH4, CST5, IGSF10, AR, SAMD9, GASK1B, TLE6, SLAMF9, ANTXR2, SHC2, FSTL1, S100A12, ZNF845, F2RL2, LGALS1, ZNF346, PDE8B, C11orf96, CPPED1, KRT23, SPRR1B, INSYN2A, PODXL, CDH24, SLC28A3, CLDN6, SOX7, UBALD2, FOXA2, RTP4, PDGFA, TNFRSF1B, IRS2, ADGRG3, KIT, ACOT2, ETV4, SLCO3A1, GABRP, IL1RAP, CXCR4, ZNF77, CYP24A1, LRRC46, VGLL1, EDN1, RAB27B, RGMA, NEIL3, VWA2, NAXD, RIMKLB, MUC5B, PLIN5, SLC12A2, ANTXR1, IKBIP, NRG1, SPINK1, TLR2, PTK2B, PLAT, PECAM1, BMP3, PAQR6, TSPAN4, ZDHHC11, MSLN, SPNS2, CXCL8, SPATA18, RPS6KL1, CA8, FRMD6, VSIR, MUC15, TF, PLEKHN1, COX6B2, AFF2, STRA6, OTUB2, PTGS2, CRYBG2, FAM234B, SECTM1, BPIFA2, CFAP53, ZNF423, PNPLA7, SGO2, ZNF670, PINLYP, MYO15B, ST8SIA4, RND2, SYT16, TSPAN8, ATP10B, CLIC6, ENPP1, INKA1, DNAAF1, SLC12A7, ZFYVE9, ASPG, CTSS, SMAD9, TRPT1, SLC30A3, PPP2R3A, GRB10, FXYD4, RARRES2, F5, SPRED1, RUNX2, SHB, RASGRP1, WDFY4, IVL, PIK3IP1, FGL1, SRD5A3, TBC1D31, PCED1B, RASSF9, DNER, CXCL14, PCSK9, CRLF1, VILL, PEX16, CALHM5, ZBTB46, C1S, MMP24, B4GALT4, VIL1, PPP1R14C, ADAMTS16, MUC6, STRIP2, KIR3DL1, RHOU, PLA2G10, S100A9, KIAA0513, SEMA3F, RAB38, EEF1A2, VSIG2, SFTPD, LEKR1, FAR2, SPC25, ANO3, PLA2G2C, ATG9B, FADS2, MYL9, FUOM, DUSP1, ZNF100, BAHCC1, TMEM45A, HABP4, AMPD3, EML6, ARL4D, SFTPA2, PELI1, SPOCK1, SHOC1, NDUFS2, ITPR2, TGM2, GNG4, ATP5MGL, WNT5A, ANKRD36C, ACTL8, FSCN1, TSC22D3, STK36, SPNS1, NFATC1, C10orf95, KLF9, THEMIS2, EGFLAM, TP73, BNIP3L, ATOH8, COXFA4L3, MUC4, PMP22, FOS, SLC27A1, NEU4, IER5, PLA2G2A, VNN1, PTPRO, ADH1C, CEACAM6, STS, COL16A1, GLCCI1, DISP2, PSMB8, ANKRD37, HSPA6, COXFA4L2, MLXIPL, DDC, BTN3A3, SLC60A1, TNIP3, DKK1, CACNG4, PTPRH, SEMA4G, MYEOV, TCF4, IGFL2, RFTN1, IGFL4, B3GNT6, YPEL1, RAET1E, PODXL2, IFFO1, CRISPLD1, POU2F2, UGT2B11, MITF, PPIC, ARAP3, B3GALT5, CLRN3, SYT5, EPB41L4B, IGFL1, ARHGEF28, STC1, PCDHA9, ADAM8, ACHE, PSCA, KIR2DS4, TNFRSF19, MYRF, SLC4A3, CCK, HTRA1, TGFBR3L, CDKN1C, CCDC15, MX2, LRRC75A, COL4A4, DIRAS3, RPTN, WTIP, S1PR4, FBXO27, CKB, BCL2L15, TNFSF14, LGR6, HTR3A, SULT1A2, SPTB, TREM1, EFEMP1, C1orf226, KANK4, CXCL16, LYZ, MFSD2A, RAB26, PDE4B, PDE9A, HLA-B, F2RL1, SELENOP, ANPEP, TCAF2, SERPINB2, AQP5, IFIT3, SDR16C5, SOCS2, NDRG1, CSF3, LGALS9B, PPARD, PRDM8, CCL20, HMOX1, KCNK15, FYB1, BNIP5, MED24, SPRY4, HDAC9, RNF186, C5orf46, SLC26A7, SERPINA5, RAB3A, NCF2, PHLDA1, TFF1, MSMB, FZD7, VIPR2, CAPN9, PTGS1, HPGD, ALDH1L2, SCGB2A1, RIMS4, PDE10A, DRC1, HNF4A, KRT17, MAGEA10, IER3, TERT, SOX15, SCUBE3, INHBB, CYP26B1, ALDOC, GPM6B, S100A8, MT2A, CPNE5, GGT5, ZNF467, ANG, DENND2C, COL4A3, TMPRSS11D, GDPD3, TENT5B, MUC16, CEMIP, EGLN3, IL1RN, RGS17, ATP13A4, DUSP5, CHL1, KCP, DNAH6, IFI27, KLK6, PRKN, RNF180, CCDC9B, DHRS9, APOC1, DUSP6, TFCP2, G0S2, EDN2, ARSB, SIX2, GALNT5, PSAPL1, NOS1, CXCL1, SPP1, DMBT1, KLF6, MILR1, SP4, KCND2, SMIM43, TUBB2A, MAP2, IL32, SAPCD2, ARHGAP40, TFF3, FER1L6, SLC22A14, EGFL8, ATF3, GTF2H2C, GTF2H2, CGNL1, FBXO17, CPA6, TMEM238L, CD83, CTSE, MUC3A, ANXA6, PKM, GALNT13, OCLN, SFTA2, ANGPTL4, SEMA4B, HPSE, PIP4P2, ADGRF1, GLP2R, KRT6B, PADI1, LRP12, MIF, LRRC24, CDK5R2, GUCA2B, MFAP5, SFMBT2, CNTLN, GCNT3, KLK12, KRT15, SPAG17, COL1A1, ASS1, ABAT, IL22RA1, DPF1

Column: media-1.xlsx-Table-3-symbol
Caption: sotorasib (AMG 510) or adagrasib (MRTX849) with a panel (n=179) of small molecule inhibitors (**Suppl. Table 1**)
Genes (2055): PPBP, MMD, NEU4, CELF4, CFAP92, BTNL8, CPAMD8, PLEK2, IGF2, COL5A2, HSD17B6, ACOT7, CYP46A1, TBX3, EDN1, TNC, ZNF518B, PIWIL1, IRF8, TROAP, RASSF4, FABP3, CHRNA5, IQGAP3, TTF2, KRT27, MPPED2, COL27A1, ATG9B, PDE7B, UBE2S, SERPINE2, RAD54L, TRIB3, RTN4RL1, S100A9, KIAA0513, INCENP, NR2C2AP, NUDT7, PRR5-ARHGAP8, B3GALT5, ROBO1, IFI30, IL20RA, FAM149A, CYC1, CENPW, LRP8, CATSPERG, TOX, PLEKHF1, FADS1, SPC24, PGLYRP4, CCDC80, CIITA, MX2, C6orf141, PRIMA1, SLC9A2, MAD1L1, SP8, CEACAM5, VRTN, ISOC2, RIPOR2, AGMAT, MT1A, SMPDL3B, CCDC88C, ZNF264, P2RY11, CCNF, SLC8A1, CCDC85B, ARMC2, BLM, IFIT3, CRNN, SNED1, GPAT3, KIF20A, ADORA2B, ODC1, TINCR, POU2AF3, ANKRD65, SYBU, CARD16, PLCB4, SIVA1, NME1, CBLB, THRB, C2orf72, SLC1A5, CCRL2, ATP2B3, ENO1, SPTBN5, LNX1, DYNLRB2, CLDN17, BTN3A3, BORA, PYGL, PSMC3IP, IGFBP7, ADTRP, CSF2RB, SKA1, RHOU, QKI, CADPS, CFAP46, FBN2, SRPK3, SLC27A5, NME3, BEX3, DNAH2, N4BP2L1, ITGB1BP2, MUC20, MPP2, ENGASE, RNF207, WDR3, SPAG16, FANCI, IDNK, TTC39B, TPX2, ARHGAP29, ZFHX2, LHX1, HSPA2, MATR3, MYBBP1A, DERL3, CNTFR, RNASE4, PRKAR2B, SRD5A3, PTPN22, CYP2E1, LGALS1, INHBB, RBM38, FOXM1, LRRC4C, VWA5A, GAPDH, TEDC2, SLC19A1, PAX9, DEPDC1, ZNF480, CCAR2, SLC3A1, CPM, SLC25A20, HSD17B3, HAGHL, RNF144B, AADAT, CYP1B1, SHOX2, IGFL1, CBLN3, SELENOP, FAM111B, YPEL2, CD6, CPQ, ADRA2A, UGT2B17, H2BC18, RFLNB, STEAP4, LRG1, MYO1A, ELF3, DAPP1, VIPR2, ACVRL1, ETV5, MMP7, ANKRD1, MPDZ, EPHB4, FOXA2, CTSZ, CASP5, DNAAF8, FIRRM, NETO2, AMPD2, ZNF223, CPEB2, ZNF365, KIF15, SALL2, DENND2C, CHEK2, CCNB2, SCIN, POLR3K, ARMCX6, ZFP36, AKR1B1, LY6G6C, SSBP2, INCA1, TFDP1, RNF152, CCN1, CENPI, PEG10, ZC3H12D, DAPK2, RDM1, SLC25A34, KIF24, ETV1, TACC3, HAUS7, RADIL, NOS2, NINL, UTS2, TMEM200A, PFAS, PFDN6, LIPG, XRCC3, GLB1L2, ZNF239, IFITM10, MPIG6B, SLC29A1, JHY, RGS9, KRTAP4-9, MCM5, DIO2, PSCA, RTL8C, DHCR7, OTOGL, OSTM1, CXCL10, BTC, DEPDC4, TP53INP2, TNS4, NOTUM, MAP2, CILP2, ZNF117, HASPIN, CLEC2B, DTD1, THBS1, ATXN7L2, GPX7, GADD45G, MAP3K12, LHX5, CST5, TRAP1, RNF125, RNF224, CIP2A, TIPE1, SLC30A3, TCHHL1, ZBP1, CMPK2, GINS2, RTP4, ZFP36L1, SPARC, ECHDC3, CDC6, ANO1, MUC13, ADAMTS10, NCAPD3, IL38, GJC1, KIF1A, ADH1C, CCNA2, HOXD11, COL6A6, TCEAL5, GSTZ1, ZSCAN31, NCAPG, SACK1D, SDC2, KCNB2, DCAF12L2, EBPL, MPV17L2, RUVBL1, SPMIP5, BMP4, BGN, ANTXR1, CTHRC1, STAT3, ZFP69B, SLC45A3, PRPF19, ID4, CCN2, SNAI2, TLE6, PDSS1, RTL8A, IGFBP2, RCOR2, KCNJ16, PLK4, VIL1, GABARAPL1, SPON1, MAGEA11, MYBL1, NATD1, S100A12, TNIK, C1QTNF12, HLA-DMA, ALDH3A1, GLP2R, H2AX, RUNDC3B, HAUS4, CDH11, SCNN1D, KIF4A, NWD2, NHERF4, GPR19, FHL2, TAMALIN, IHH, ACBD7, KRTAP3-2, PRSS27, ESPL1, SAA2, FANCD2OS, MYLIP, CXCL3, PDE5A, B3GNT4, WDR4, BNIP3, SERPINB3, IFI44L, NRXN1, PYGO1, CENPU, ID3, SLC7A1, DAPK3, H4C9, LCK, CHAF1B, FAM229A, SLC16A1, POC1A, GNL3, DUOXA2, H3C6, ASF1B, GPER1, SLC6A14, BUB1B, KLRG2, NBPF26, FGF2, SPRED1, ZDHHC13, SERPIND1, EPHA7, USP13, DCBLD2, VASN, PNPLA6, KIF20B, PLXDC2, ERN2, PDCD2L, PRKAR1B, ADAM23, CA3, TLE2, KIAA0040, NUDT8, PLXDC1, SLC25A19, SOD2, KIT, MAP6D1, SGO1, KIF14, MNS1, GPX2, HSPB8, WFDC12, PRELID3A, MAN1C1, MAPK10, UCHL1, PRR11, CHST14, H4C8, HERC3, RHEBL1, TYMS, IL11, TMEM45A, H3C3, PALM2AKAP2, PSPH, SNRPG, POLR3G, STC2, BCAS1, LDHB, RASA3, CLIP3, EFNB3, FER1L6, RAC3, WFDC5, H2BC9, DLK2, CHST13, RBL1, ABCA12, STX19, NBEA, PROC, KIF18B, SERPINB13, CALHM2, H2AC14, PRDM16, RHBG, CCDC69, KHK, DNA2, HOXD10, FA2H, RMI2, WNT3, DHRS4, CKS2, SEC14L4, MAPK8IP2, CC2D2A, SNRPA1, ACE2, FSTL1, IL17D, GAL3ST4, TBX2, CD36, DHFR, ADAMTS9, FCMR, DSEL, FOXN3, LDHA, TCAF2, QPCTL, ARRDC4, SCLY, PCED1B, ACKR2, GAS2L3, SHH, ZXDB, ARRDC5, ALX1, EPHA2, RFC3, BTN3A1, POF1B, CIMIP2C, SLC39A2, EN1, LGALS2, DKK1, WDR12, POLA2, CLDN8, RPS3, KCNQ3, CEACAM7, MUC5B, MST1R, RASGRP1, ZNF695, AKAP3, LRWD1, KCNS1, GUCY1A2, SLC6A11, TCEAL8, FAM89A, VAMP5, EME1, KNTC1, BPNT1, PARM1, IDO1, PRKDC, OIP5, SNRNP25, ANGPT2, CTSE, PLA2G2F, HHIPL1, PMP22, ODAPH, SMS, GXYLT2, GPNMB, MT-ATP8, MT1E, PRSS21, FPR1, DNASE1L3, C5orf34, HES7, BFSP1, KAZALD1, ZNF821, CD14, ADGRL2, NRIP3, RSAD2, NXPH4, L1CAM, PTN, VIM, NDP, CTSS, KAT2B, SLC1A4, LMO2, TICRR, LIFR, ACTRT3, NMNAT2, KCNT1, PRR36, RBPMS, RAC2, FANCB, PF4, PNO1, TTC27, MIA, LARGE2, ABCA10, GPS2, MRAS, MAZ, ACTL8, PLLP, MARVELD1, LRATD1, ZRANB3, GBP3, IPCEF1, MELK, CHI3L2, CKS1B, SLC9B2, FKBP7, NT5DC3, FGF22, LENG9, BRSK1, CLCNKA, PTTG1, B4GALNT3, AHCY, DRICH1, MLXIPL, ATP6V1B1, MYEF2, HPDL, NINJ2, SCN9A, IL1R2, LYPD2, RBP1, TCEA3, SLC40A1, DZIP1, NPSR1, CISH, SCD, CCNO, HMBS, MAP2K6, TRO, KRTAP19-5, EXO1, EPPIN, NME5, DUOX1, CCDC28B, IFRD2, RPS21, SLC22A14, SYT14, CXCL8, FOXL2, NME4, DHRS9, GIPC2, DHDH, PMFBP1, ARHGAP6, IGF1, SLC7A5, GCAT, PKIB, TNFSF10, DCLRE1B, KIFC1, TNFRSF11B, DUSP6, FJX1, FAM216A, PKMYT1, CREBRF, RUMY4, RHCG, ZNF773, RNASEH2A, KIF2C, CYP11A1, SPART, DDIAS, E2F3, PLAAT4, KCNJ4, ASB9, CPAP, CDC25C, CCNI2, H1-3, ALDH4A1, LDLRAD4, POU6F1, MCM6, CREB3L1, AIMP2, CLDN2, XKRX, TPM2, EFEMP2, AMT, TMEM178A, RNF186, SOWAHD, ANG, HLF, SERPINB4, DUSP4, STEAP3, BUB1, COL12A1, LIPN, GINS4, FHDC1, SYNGR4, BNIP5, GAST, AQP7, SP140, AVPR2, POU5F1, SHOC1, TMPRSS11F, TCN1, HLA-DRA, ELFN2, FLT3LG, ABCC3, TMSB4X, TBR1, PSG4, ASB8, VWA7, SLC27A3, PBK, MYO18A, PIGR, KLHDC8A, SELENBP1, SCNN1B, IL1R1, NLRC5, SRPX2, FBL, ISM2, PCLAF, TOM1, HIP1R, H4C3, CCDC150, CDCA7, TRIM6, ROBO3, FBXO5, KRT14, ENKUR, GPRIN2, LOXL4, H2BC11, CLIC1, ADA, LAPTM5, PLA2G10, MERTK, H1-5, ERVMER34-1, DNAI4, NMNAT3, CEMIP, CD7, SOWAHB, SLC9A4, SLC29A3, TMEM176A, COXFA4L2, CDCA5, SLC15A3, KCNK3, CATSPERE, GCNT4, SPAG5, DMC1, SLC4A5, HAS1, UCK2, NRXN3, OLFM1, EEF1B2, SLC7A8, ATP10B, RPS19, CFAP221, PLEKHG4B, PUS7, PIP, APOM, LY6D, NRN1, S100A2, KIF22, KCNN4, HSPA1A, ZBED2, GALNT9, IGFL4, FABP4, LAMP3, MLIP, ZNF852, COL9A3, TFAP4, MTARC1, MCM10, F12, PLXNB2, STOX1, TMC6, CD68, MYPN, LTBP4, PRC1, SIX1, GLUL, IL2RG, S100A10, SPRY4, RPS18, GALNT6, GJB5, PROCR, MT1H, DIPK1A, VCAN, MCM2, SEMA6A, SMIM5, PDZRN3, ZNF862, FDCSP, SLC2A1, YBX1, CCDC144A, CDH23, CENPL, PPP1R36, ACTA2, SOX6, JPH4, MAP4K1, FOXC2, MISP3, RGSL1, RNF183, TPK1, C9orf40, CAMK4, FGFR2, CFD, SH2D5, ZWILCH, ABHD3, RPL7A, MACROD2, CDT1, SPRY1, GSS, DUSP2, TMPRSS2, WDR97, RPS3A, DRD2, SAA1, CHRNA7, NEXN, LMCD1, HOXC11, ANKRD13A, CMSS1, FAM178B, KRT28, NTN1, ANXA9, WNK2, GNAI1, LEF1, RAB34, NPY1R, HK2, VSIG8, PPIL1, GTF2IRD2B, GAL, TOP2A, RFC4, RASGRF1, DCK, BLNK, AKT3, MCAM, IFI16, PARVB, RAB3B, IFIT2, ATP6V0D2, THSD7A, PIP5K1B, CFAP418, EDN2, SERPINB7, CDK1, GLIS2, SEC31B, PLSCR4, CALHM3, TNFRSF10B, ZSCAN4, CSAD, NBPF9, CACNA1C, HMCN2, TMEM140, CHEK1, NDRG2, YBX2, CYP27B1, SLCO2B1, ABHD14A, SLC25A22, RENBP, IL17RB, GFUS, ASGR2, ANXA8L1, NXNL2, CIT, MYH15, MT4, STMN1, KCNIP3, EVL, NOX5, RARB, C18orf54, SHC2, CSGALNACT1, RPS7, FLG2, RPL35A, H2AC21, SUV39H2, SRRM3, RNF24, SNRNP40, PRR15, PLA2G2E, ACTBL2, VNN1, CSN1S1, LRRC75B, SNRPF, PHEX, ZGRF1, RGS14, COL16A1, CACNA1A, BIRC5, HTR3A, FBXL16, RRM2, BRIP1, PDK1, RAN, TLR3, BEX1, ME3, LIX1L, MRPS21, PXDC1, ALOX5, WDR76, MYBL2, ZC3HAV1L, SLC25A37, SELL, PLEKHS1, IFNL1, CLIC3, RBPMS2, YJEFN3, TMEM201, MKI67, F3, TESC, DLGAP5, TRIM52, FADS2, ZC3H12C, DNAH10, ZNF585B, KRT10, SLC35D4, CLSPN, FSCN1, SLC22A1, TRIM7, TBX5, BHLHE41, FBXO43, APOBEC1, TUSC3, ABCA1, CENPA, HOPX, SHD, FKBP5, ANKRD35, FARSB, TCP11L2, ZMAT1, RDH12, NUF2, UFSP1, IPO4, CENPH, SQLE, LRRC46, GOLGA8A, KNSTRN, ATP2A3, FBXL13, GARIN5A, RPTN, PCOLCE, SLC2A12, GAMT, COL11A2, CDCA2, H2AC13, LRIF1, RGS16, BACH2, CENPO, STRA6, CRACD, BEX2, CKMT2, CCL17, PLXND1, RLN2, TEX30, KPNA2, MAPRE2, ADCY3, OVOL2, CYP2J2, CKAP2L, SHCBP1, C7orf57, SORD, VSIG2, NPNT, ACE, CASP1, VAMP1, LIN9, SLC26A3, CYRIA, POLQ, HACD1, TRIM63, MYOM1, QPCT, URB2, PLXNA2, CDH3, CDKN2B, HTRA4, S100A3, VASH2, RNASE6, NUDT15, DUOX2, EFCAB6, TNFAIP3, C6orf132, RHOXF1, PLGRKT, SASS6, SEMA7A, PPFIA4, SKA3, TTK, TEAD3, MGAT4A, SYN1, CMKLR2, PGAM1, RGL1, CYFIP2, FDXACB1, DAB2, FRMD1, ASAP3, CENPN, C12orf75, LSMEM1, SLC16A6, POLR1G, TENT5B, MPV17L, JAML, TAPT1, ERV3-1, TRIM31, NAGS, GAD1, CDCA8, MEF2C, CHN1, ITGAE, CRMP1, PDE4B, TIMM8A, GSTA4, TECPR1, NTSR1, MUC1, ABCA5, MOGAT3, ZPLD1, MYZAP, EPOP, CA2, KRTAP2-3, SLC17A7, HLA-DPB1, NCAPH, RNFT2, GLS2, CEP55, GPRIN3, CRIM1, LHX6, SACK1E, PARPBP, ALDOA, PTGER1, MRM1, PRICKLE4, PELI2, SRGAP3, POU5F1B, DOC2B, GJC2, NDUFAF2, APOBEC3A, EYA1, TMEM145, RPL18A, CD74, TSACC, TP53I11, ZNF620, DPP4, ARK2N, NELL2, CXCL6, CABYR, MAP1B, DAND5, PLP2, CD19, PTGER2, NPM3, CYP4F8, TRAIP, SUSD3, SMAD9, ADAT2, ARHGEF10, CENPK, CNTNAP2, PLEKHG7, SYP, LRRC26, DNAJC15, EVA1B, H4C5, MTG1, DIAPH3, TMEM127, S100A8, ANGPTL4, CHADL, MESP2, HSPD1, CPEB3, RGS2, TK2, CCDC102A, SERPINF2, RFC5, PAICS, SLC16A11, B3GNT8, BMP6, SLC25A27, POU2F3, TAGAP, JAM3, TSPAN7, NUSAP1, SLC29A2, IGSF5, ETV3, CCND1, BOLA3, VGF, SCGB3A2, LAMA1, UHRF1, MUC21, ZNF519, DLX3, KIRREL1, WDHD1, NDC1, YPEL1, PRR27, NEFH, FEN1, ARHGEF40, CLDN11, ACAT1, PYCR1, BRCA1, HSPE1, CAPN8, EMX1, ADIRF, PTHLH, TMEM253, PIK3IP1, SPRED2, ICAM2, SLC2A9, NDNF, PNLIPRP3, SYNE3, PRNP, CDC20, HTR3B, LAT2, RIPPLY3, ELP4, LTB, EYA2, CXCL17, RPL41, NCAPD2, POLD1, H2AC11, TMEM80, BIN2, KCNJ2, UGT2B15, APOBEC3D, CA9, SH2D2A, DPYD, ZNF215, RNF157, HUNK, AMOTL2, UST, ATP6V1C2, PMAIP1, MICB, RIPK3, PTPRD, SLC27A1, CCDC88A, H3C8, DLGAP3, MUC4, HNF4G, SESTD1, FOXA1, KRT78, GABRP, FOSL1, C5, GK, BEND3, TGFBI, EGLN3, ATAD2, DNAH6, IER3, FGFBP1, LYNX1, GCOM1, KCNG1, NEIL3, PCOLCE2, CTNNAL1, IL36RN, GPR155, COXFA4L3, DUOXA1, AURKA, PAQR8, CCNE2, PROB1, PDK4, BRSK2, KLHDC8B, NDRG1, GRAMD1C, HLA-E, ZNF91, CST1, ORC1, SERPINB2, A2ML1, PIDD1, HLA-DQA1, ARHGAP24, LBHD1, MTTP, PLAC8, RCL1, ANGPTL6, DCTD, PLA2G4C, DTL, LMNB2, FAAP24, GSDMA, CDRT4, FRAT1, PLA2R1, GINS3, TMUB2, PPP1R3G, HNRNPAB, ALDH1B1, GOLGA6L7, GPR161, PRSS23, ADH1B, PRDM9, DPYSL4, AGR2, IGDCC3, GPR37L1, TRIM2, BMP2, NLE1, RASSF8, RAET1L, MYB, CDH2, SCHIP1, SEMA5A, RPL14, CYP2W1, RPS2, NRG1, ZNF596, PTPRZ1, SPINK7, TMEM240, EPHA8, GSTM3, RASGRF2, TMEM158, PDZD2, CEP295NL, ZNF460, TSC22D3, TBC1D31, ALDOC, TIPIN, OASL, CD34, ITGA6, PDE8B, CDKN3, FIBCD1, CEP128, TWNK, UBA7, GDF7, SMPD3, SIGIRR, WNT4, SDR9C7, QTRT1, DEPDC7, HOXB2, MXD3, TUBA1B, E2F7, EXOC3L4, CCL28, STMN3, MOCS1, TGM6, NUDT1, ERCC6L, UBE2T, DACT3, FANCA, IL36R, MAF, GRIP2, ASPM, TWIST1, NCF4, COL1A2, C7, ASTN2, ABCB1, MYCL, PCSK9, XRCC2, S100A6, ITGA5, RTTN, CREG2, EPHB6, SPINK5, SAMD9L, FLYWCH2, TNFSF14, OSBPL6, CCDC33, ALDH1A2, RECQL4, CC2D1B, KRT18, CFTR, NOXO1, CYP27A1, MAP1LC3A, ADGRE2, KRTAP9-3, HLA-DMB, ZNF551, SCEL, RPS15A, WNT2B, AEBP1, RNASE7, SNX10, ALCAM, PDK3, SLC30A2, N4BP3, WFDC2, MT1G, CCDC8, FANCD2, ANXA6, NRP2, KITLG, C1QBP, FGF19, CPXM2, PRPS2, CXCL2, MCM4, DNAH17, HEG1, SLC49A3, GAL3ST1, GPR17, TGFB2, KRTAP9-4, NOSTRIN, MT2A, FAM209A, COL3A1, GEM, RAD51AP2, PRIM1, SUSD2, ZNF280B, TMPRSS11B, SHMT1, BMF, TFRC, LRFN4, RCC1, MUC15, CEACAM6, TMC8, HMGB2, PLAT, CD109, ELOVL5, CNGA1, SULT1A2, CCNB1, IGFBP4, H2AC4, FXN, CALML5, ANXA8, ECT2, TOMM40, PRTFDC1, EEF1E1, PADI2, NUP210, NUP62CL, ESCO2, TIMP3, TNNC1, CDCA4, H3C10, PDZK1IP1, TLX1, DUSP9, ANKRD40CL, NUTM1, OBSL1, CCDC86, PHF19, APOC1, ACP5, MUCL3, ACAT2, LAMA3, POLD2, H2BC26, MS4A8, IRF1, CKAP2, TRPM5, PLCB2, C19orf81, ARMCX1, ZNF442, ADAM19, LIG1, MLC1, RBMS3, EBF4, COL2A1, SMPX, MSMB, KPRP, GSDMB, RPS4Y1, RPS26, C4BPB, MT3, MUC5AC, BAG2, STEAP1, RAB24, PTPRR, CCDC170, SYT11, KCNC4, SLC35G1, BAIAP2L2, REXO1, ARHGAP11B, LAT, HOXB8, SYCP3, LRCH4, STARD4, MME, ZWINT, FAM3B, BEX4, TNFRSF13C, CDX1, CCND2, IGSF10, IL34, MXRA8, MAB21L4, IQCN, AEN, MCM3, CXCL1, ABCC4, SPRR2B, BTN3A2, APEX1, CES3, IARS1, NMU, VSIR, MAK, SALL4, IGFBP6, C19orf38, TLCD3B, COQ3, IGFN1, BRCA2, MTFR2, CTSC, DBF4, CRYAB, PGF, ZNF503, LIPK, MYD88, ATAD5, OTUD1, DHRS2, ERFE, FOXL1, WDR62, FLACC1, CACNA2D4, KCNMB4, IMPDH2, MT1M, F13A1, ZFHX4, SPINK1, SPRED3, ZNF235, TMPRSS7, LOXL1, SLC35F2, NRGN, DRP2, RAD51AP1, TCF4, NT5E, SMKR1, LMNB1, PI3, DMBT1, HSF2BP, RHBDL1, TXNIP, RACGAP1, CNFN, ZNF711, SLC25A15, SAXO2, FFAR2, LGR6, SNRPN, HLA-DPA1, ITGAX, GMPR, ANLN, KIF23, CHTF18, CIMAP1B, ANO7, KRTAP5-10, AZGP1, SAP30, CHAC2, CAMK1, GTSE1, PPIH, ITGB7, NCF2, CDC7, HINT1, WWTR1, RAD51, NTN4, RAB36, WASF1, CHST11, TNFRSF18, SOCS2, ONECUT3, UBXN8, DGKI, SLC26A11, HS6ST3, CGREF1, HMGN2, PFKFB3, MAP9, CDCA3, MAL, S100A7, RIMKLB, CD320, KPNA7, COL4A2, LYPD8, FLNA, LRRC36, CD8B, MGP, RASGEF1B, GNG7, SRM, S100A5, SLC34A2, GAREM2, RRS1, NECTIN3, ANXA1, DCPS, SLC60A1, CLIC5, ZSCAN18, ZNF836, HSPA4L, KRT8, METTL1, TFPI2, PXK, HAL, GJB1, ANKRD23, HSPB1, KCND1, TM4SF5, C4orf46, KNDC1, CCL22, SH3BP2, DDIT4, TOP1MT, CENPP, MOGAT2, ERF, SEMA6C, TSPAN8, DUSP18, ZNF93, CGNL1, FNIP2, GRID2IP, E2F1, FABP5, GP6, PRF1, SPINK6, FBLN5, HECW2, KRTDAP, ARHGAP11A, H4C11, DOK7, AK9, SERPINE1, DLK1, TRIP13, HDAC9, CROT, CTSO, NPIPB15, AGPAT5, NRG2, GBP1, HNF4A, METAP1D, FGFR1, PSAT1, NCCRP1, MB21D2, VWA2, TELO2, CRYGS, ALX4, CFAP144, CAVIN4, IL27RA, NTS, SEMA3A, ZNF485, PLTP, LRRC32, TRABD2A, TFF2, SEPTIN4, LRRK2, GBP2, DTYMK, GALNT18, AVIL, ADRA2B, EFHC2, FGFR4, CRLF1, BNC2, SAMD11, SLC24A3, SMC1B, LNP1, SUV39H1, COL1A1, PON3, TBXAS1, GPA33, SERPINA12, FANCG, NDC80, GNB4, CENPF, TMEM169, CENPE, TMT1B, CHST4, CTPS1, KRT79, CLCA4, RARRES1, AMIGO2, BIRC3, TP53INP1, AURKB, GLRA3, IL18R1, KNL1, POLR1E, AKAP12, SLC23A3, ZIK1, ZMYND15, ZNF558, ACER2, CLEC12A, SLC4A8, KCNJ15, AAK1, MT1X, RPS23, TONSL, S100P, ZNF273, VRK1, PROM1, SPAG4, F2R, VSIG10L, HLA-B, FAM169A, HELLS, ZNF467, RANBP1, PIF1, SLC5A11, MRPL3, ETV4, FMC1, MGLL, IL4I1, CAV1, PUS1, SLC30A4, IFITM2, KRTAP3-3, AQP1, FGF13, TCF19, PLOD2, NWD1, HROB, GSDMC, MYL2, NHERF2, SCMH1, EREG, SFXN2, P4HA1, FMNL3, PLEC, TFPI, CFI, MGAT5B, TMPRSS11D, PPP2R2C, PALMD, EXOSC3, RAB26, HDHD5, BCAT1, AUNIP, COCH, CCDC18, MYT1L, BASP1, CXCL14, SGO2, ARHGEF39, TUBAL3, H1-4, PKN3, ENTPD1, GBP4, PIK3AP1, FBXO32, IRS1, ANAPC1, RPP40, SSPN, SLC31A2, ISYNA1, S1PR5, MSRB3, ADH4, HOXD13, PTGS2, H2AC20, SOSTDC1, ART5, TLR5, TRIM22, EPB41L2, NEK2, HJURP, PPM1L, FN1, DOK1, SYNPO, GSTO1, RALGAPA2, APBA1, PSRC1, FST, MMACHC, CDC45, NDUFAF4, RPL31, NFE2, CAMK2B, PRR7, KRT31, LEMD1, CNIH3, ATP12A, TP53AIP1, CBARP, LGALS3, S100A4, SLC25A30, RBM11, HMMR, EXOSC5, APOBR, SLC7A11, RPS27, DNAAF11, NOP2, PLK1, OLFM2, ATP9A, MYRFL, ITGB3BP, CYB5R2, NEBL, PRDM5, MYC, ZNF367, ANKRD37, INHBA, DNPH1, TBC1D9, STXBP5L, ORC6, LONRF3, AQP3, COL5A3, FAM9C, SOD3, PGBD5, ENTPD2, TK1, HIRIP3, NOP16, VGLL1, CLCN7, ACKR3, MAD2L1, RPS29, TMEM132B, TMC7, TUBB2B, CENPM, NCS1, CDIP1, FAM81A, TCHH, CHFR, TYMP, UBE2C, C11orf21, SOX2, FRMD3, SPC25, SAPCD2, CPB1, CDKL1, DOCK11, TSPAN32, CLIP4, NCAPG2, THOC3, IMPDH1, PHYHD1, DHODH, POU3F4, TUBB, NNMT, CDC25A, IFI44, DPF1, SPANXB1, SLC5A1, PFKFB4, ZNF284, LGI4, BYSL, C2, MCOLN1, IL11RA, MAOB, APBB1, MND1, COTL1, DBF4B, SECTM1, AASS, MROH7, HES5, IGFL2, FASN, S100G, C21orf58, CA1, LCN2, HLA-DOA, POLE2, GRIP1, PPP1R1B, KCNK6, REG1A, HSD11B2, CACHD1, APOL4, ZNF425, KIF18A, GINS1, NID1, FMO5, FADS6, ERBB4, SLC16A7, FAM171B, DMD, TMEM97, HSD17B2, COL4A1, LIPE, NDUFA7, ELOVL6, GYG2, KIF11, MTHFD1, SFXN4, HES6, MYEOV, PIMREG, ATAD3C, SMPD1, DSCC1, PLAU, HTRA1, ZDHHC1, DEFB1
